Paper: PMC12738621
Source: Rummagene, which extracts columns of genes from supplementary tables. Genes are given as human symbols even where the study used another organism, and not in the table's order.

Column: 13402_2025_1133_MOESM7_ESM.docx-0-Gene; 13402_2025_1133_MOESM8_ESM.docx-0-Gene
Genes (13): KRT7 KRT19 CCN1 MCL1 KRT8 AFP SOX9 GPC3 ANKRD1 HNF4A CCN2 ARG1 NUAK2
